Paper: PMC10772457 (part 10 of 14)
Source: Rummagene, which extracts columns of genes from supplementary tables. Genes are given as human symbols even where the study used another organism, and not in the table's order.

Column: mmc7.xlsx-DEGs_-_IFN_stim_vs_unstim-DEG_-_12h_vs_0h_-_in_Monocytes_and_DCs
Genes (1248): ABCC3, ABCE1, ABHD2, ABI1, ABRACL, ACOD1, ACOT9, ACOX1, ACP2, ACP5, ACSL1, ACTB, ACTG1, ACTN1, ADA2, ADAM10, ADAMDEC1, ADAP2, ADAR, ADCY7, ADK, ADM, ADPRS, AFF1, AGRN, AHNAK, AIDA, AIF1, AIM2, AKAP7, AKAP9, AKT1S1, ALCAM, ALDH2, ALKBH7, ALOX5AP, ANAPC11, ANAPC16, ANKFY1, ANKRD22, ANP32B, ANXA4, AOAH, AP2S1, AP5B1, APLP2, APOBEC3A, APOBEC3B, APOBEC3G, APOL1, APOL3, APOL4, APOL6, APPL1, APRT, ARHGAP18, ARHGAP25, ARHGAP27, ARHGDIB, ARHGEF11, ARHGEF3, ARID5A, ARID5B, ARL1, ARL5B, ARL6IP4, ARL6IP5, ARL8B, ARPC3, ASAP1, ATF3, ATF5, ATOX1, ATP10A, ATP13A1, ATP13A3, ATP1B3, ATP5F1A, ATP5F1B, ATP5F1D, ATP5IF1, ATP5MC1, ATP5MC2, ATP5MC3, ATP5MF, ATP5MG, ATP5MJ, ATP5MK, ATP5PB, ATP5PD, ATP5PF, ATP5PO, ATP6AP2, ATP6V0A1, ATP6V0B, ATP6V1A, ATP6V1F, ATP6V1H, ATRAID, ATXN1, AURKAIP1, AXL, AZI2, B3GNT2, B4GALT5, BAG1, BANF1, BARD1, BAZ1A, BBX, BCL11A, BCL2, BCL2L11, BCL2L13, BHLHE40, BID, BLTP1, BLVRA, BLVRB, BLZF1, BMPR2, BNIP3L, BRCA2, BRD2, BRIP1, BRK1, BST2, BTF3, BTG1, BTG2, BTG3, BTK, C12orf57, C17orf67, C19orf53, C1GALT1, C1QBP, C1orf122, C1orf162, C1orf54, C3AR1, C6orf62, CA2, CAB39, CALHM6, CALM1, CALR, CALU, CAMK1, CANX, CAPN2, CARD16, CASP1, CASP10, CASP3, CAST, CBR1, CCDC167, CCDC47, CCDC85B, CCDC88A, CCL13, CCL2, CCL24, CCL3, CCL3L1, CCL4, CCL4L2, CCL5, CCL7, CCL8, CCND2, CCNI, CCR1, CCR5, CCR7, CCT3, CCT5, CCT6A, CD14, CD163, CD164, CD1E, CD209, CD274, CD2AP, CD36, CD38, CD44, CD47, CD48, CD52, CD53, CD63, CD68, CD74, CD80, CD9, CDA, CDC37, CDC73, CDK2AP2, CDK5RAP2, CEBPA, CEBPB, CEBPD, CEP170, CES1, CFB, CFLAR, CGAS, CH25H, CHCHD10, CHCHD2, CHI3L1, CHMP2A, CHMP5, CHST12, CHST2, CIB1, CIITA, CIRSR, CITED2, CKAP4, CKB, CKLF, CLEC10A, CLEC4A, CLEC4E, CLEC5A, CLIC1, CLIC4, CLTB, CLTC, CMC2, CMKLR1, CMPK2, CMTR1, CNDP2, CNIH1, CNP, CNPY2, COMMD6, COPS9, CORO1A, COTL1, COX14, COX4I1, COX5B, COX6A1, COX6B1, COX6C, COX7A2, COX7A2L, COX7B, COX7C, COX8A, COXFA4, CPD, CPEB2, CPM, CREBRF, CREG1, CSF2RB, CSRNP1, CSTA, CTDNEP1, CTNNBL1, CTSA, CTSB, CTSC, CTSD, CTSH, CTSL, CTSZ, CXCL10, CXCL11, CXCL16, CXCL5, CXCL8, CXCL9, CYBB, CYCS, CYP1B1, CYP27A1, CYP51A1, CYRIA, CYTH1, DAB2, DAD1, DAPK1, DCK, DDX3X, DDX46, DDX60, DDX60L, DEFB1, DEK, DENND1B, DHRSX, DHX58, DIP2B, DMXL1, DMXL2, DNAAF1, DNAJA1, DNAJB6, DNAJC10, DNAJC3, DNPH1, DOCK8, DOP1A, DPYD, DPYSL2, DRAM1, DRAP1, DSTN, DTX3L, DUSP5, DUSP6, DYNC1LI2, DYNLT1, ECHDC1, EEF1A1, EEF1B2, EEF1D, EEF1G, EEF2, EGR2, EHD1, EHD4, EIF1, EIF2AK2, EIF2S3, EIF3E, EIF3F, EIF3H, EIF3I, EIF3K, EIF3L, EIF3M, EIF4B, EIF4E3, EIF4EBP1, ELF1, ELOB, EMP1, ENDOD1, ENG, ENO1, ENPP2, ENTPD1, EPHB2, EPRS1, EPSTI1, EREG, ETV7, EVA1B, EVI2A, EVI2B, F3, FAM107B, FAM162A, FAM177A1, FAM8A1, FAS, FAU, FBP1, FBXO6, FBXO7, FCER2, FCGR1A, FCGR2A, FCGRT, FCN1, FDPS, FFAR2, FGD2, FGL2, FGR, FIS1, FKBP1A, FMR1, FNIP2, FOS, FOXN3, FPR1, FPR2, FPR3, FTH1, FUT4, FXYD5, FXYD6, GABARAP, GADD45GIP1, GALM, GAPDH, GAPT, GBP1, GBP4, GCH1, GCNT1, GGCT, GHITM, GIMAP4, GK, GLA, GLIPR1, GLUL, GMFG, GMPR, GNB4, GNG10, GOLIM4, GPAT3, GPBP1, GPCPD1, GPD2, GPI, GPR155, GPR180, GPR68, GRB2, GRK6, GRN, GSDMD, GSN, GTF2A2, GTF2F1, GTF3A, GTF3C6, GTPBP1, GTPBP2, GUK1, H1-0, H2AC6, H2AZ1, H2AZ2, H3-3A, H3-3B, HACD4, HCAR2, HCST, HEG1, HELB, HELZ2, HERC5, HERC6, HERPUD1, HES4, HESX1, HIGD2A, HINT1, HIP1, HIPK2, HLA-A, HLA-B, HLA-C, HLA-DMA, HLA-DMB, HLA-DPA1, HLA-DPB1, HLA-DQA1, HLA-DQB1, HLA-DRA, HLA-DRB1, HLA-DRB5, HLA-E, HMGB1, HMGN1, HMOX1, HNMT, HNRNPA1, HNRNPA3, HNRNPC, HOOK3, HP1BP3, HPSE, HSD11B1, HSD17B10, HSH2D, HSP90B1, HSPA1A, HSPA1B, HSPA5, HSPA8, HSPB1, HSPE1, ID2, IDH2, IDO1, IER2, IER3, IFI16, IFI27, IFI35, IFI44, IFI44L, IFI6, IFIH1, IFIT1, IFIT2, IFIT3, IFIT5, IFITM1, IFITM2, IFITM3, IFNGR1, IGFBP4, IGSF6, IL10RA, IL13RA1, IL15RA, IL1A, IL1B, IL1RN, IL27, IL27RA, IL4I1, INHBA, IQGAP2, IRAK3, IRF1, IRF2, IRF7, IRF9, ISCU, ISG15, ISG20, ITGAM, ITGAX, ITGB2, ITM2B, JADE2, JAK2, JAML, JMJD1C, JTB, JUP, KAT2B, KCNMA1, KCNN4, KDELR2, KDM6B, KIAA0040, KLF6, KPNB1, KRT10, LAG3, LAGE3, LAMTOR1, LAMTOR4, LAMTOR5, LAP3, LARS1, LAT2, LCP1, LDHB, LGALS2, LGALS3, LGALS3BP, LGALS9, LGMN, LILRA5, LILRB1, LILRB2, LILRB4, LIMK1, LIMK2, LIMS1, LMNA, LMNB1, LMO2, LNPEP, LPAR6, LPGAT1, LPP, LRP1, LRPPRC, LRRC25, LRRFIP1, LRRK2, LSM4, LSM5, LSM6, LSM7, LSP1, LST1, LTA4H, LTB, LY6E, LY96, LYN, LYSMD2, LYZ, MAFB, MAFF, MAML2, MANF, MAP2K2, MAP3K2, MAP3K20, MARCHF1, MARCKS, MASTL, MBNL1, MBP, MCEMP1, MCL1, MCOLN1, MCOLN2, MCRIP2, MDFIC, MDH1, MDH2, MDK, MED25, MEF2A, METTL26, METTL9, MGLL, MGST1, MIA3, MICOS10, MIF, MKRN1, MLKL, MMP9, MNDA, MORC3, MOV10, MPEG1, MPHOSPH6, MRC1, MRPL11, MRPL17, MRPL21, MRPL34, MRPL40, MRPL41, MRPL51, MRPL52, MRPL57, MRPS15, MRPS24, MRPS34, MRPS6, MS4A6A, MS4A7, MSL3, MSN, MT-ATP6, MT-CO1, MT-CO3, MT-CYB, MT-ND1, MT-ND4, MT1E, MT1M, MT2A, MTDH, MX1, MX2, MYCBP2, MYD88, MYH9, MYL12A, MYL6, MZT2B, N4BP1, NAA20, NACA, NADK, NAGK, NAMPT, NAP1L1, NAPA, NARS1, NBN, NCF1, NCF2, NCOA2, NCOA7, NDRG2, NDUFA1, NDUFA11, NDUFA13, NDUFA2, NDUFA6, NDUFA7, NDUFAB1, NDUFAF8, NDUFB10, NDUFB11, NDUFB2, NDUFB5, NDUFB6, NDUFB7, NDUFB8, NDUFB9, NDUFC1, NDUFS3, NDUFS5, NDUFS6, NDUFS7, NDUFS8, NDUFV2, NEMF, NEURL3, NEXN, NFE2L3, NHLRC3, NIBAN1, NIBAN2, NINJ1, NME1, NME2, NMI, NMT1, NOP10, NPC2, NPM1, NR1H3, NRIP1, NRP1, NT5C2, NT5C3A, NUB1, NUCLEOLIN, NUPR1, OAS1, OAS2, OAS3, OASL, OAZ1, OCIAD1, ODF2L, OGFR, OLR1, OPTN, OSBPL1A, OSBPL8, OSTC, P2RY6, PABPC1, PALM2AKAP2, PANK2, PAQR8, PARK7, PARP10, PARP11, PARP12, PARP14, PARP4, PARP8, PARP9, PATL1, PCGF5, PDCD6, PDGFRL, PDLIM7, PECAM1, PELI1, PFDN5, PFKFB3, PFN1, PGAP1, PGK1, PHACTR2, PHACTR4, PHB1, PHB2, PHF11, PI4K2B, PIK3AP1, PILRA, PIM1, PIM3, PKM, PLAC8, PLAUR, PLBD1, PLEK, PLEKHO1, PLSCR1, PLXDC2, PML, PNPT1, PNRC2, POLD4, POLDIP3, POLR2J, POLR2L, POU2F2, PPA1, PPIA, PPIP5K2, PPM1K, PPP1CB, PPP1R14B, PPP2R2A, PPP3CA, PPT1, PRCP, PRDX1, PRDX2, PRDX5, PRF1, PRKAR1A, PRKDC, PRPF8, PRR5, PSENEN, PSMA2, PSMA4, PSMB3, PSMB4, PSMB6, PSMD8, PSME1, PTGER2, PTK2B, PTMS, PTPA, PTPMT1, PTPN12, PTPN6, PTPRA, PYCARD, PYGL, QKI, QPCT, QSOX1, RAB11FIP1, RAB29, RAB8A, RAB8B, RABAC1, RABGAP1L, RAC2, RACK1, RALA, RANBP2, RAP1B, RAPGEF2, RASAL2, RASGEF1B, RASGRP3, RASSF2, RASSF4, RB1, RBCK1, RBM43, RBMS1, RBPJ, RCBTB2, RDX, RELA, REX1BD, RGCC, RGL1, RHBDD2, RHOQ, RIC1, RICTOR, RIGI, RIN2, RNF114, RNF130, RNF181, RNF19A, RNF19B, RNF213, RNF7, RPL10, RPL10A, RPL11, RPL12, RPL13, RPL13A, RPL14, RPL15, RPL17, RPL18, RPL18A, RPL19, RPL21, RPL22, RPL23, RPL23A, RPL24, RPL26, RPL27, RPL27A, RPL28, RPL29, RPL3, RPL30, RPL31, RPL32, RPL34, RPL35, RPL35A, RPL36A, RPL37, RPL37A, RPL39, RPL4, RPL41, RPL5, RPL6, RPL7, RPL7A, RPL8, RPL9, RPLP0, RPLP1, RPLP2, RPN2, RPS10, RPS11, RPS12, RPS13, RPS14, RPS15, RPS15A, RPS16, RPS17, RPS18, RPS19, RPS19BP1, RPS2, RPS21, RPS23, RPS24, RPS25, RPS26, RPS27A, RPS27L, RPS28, RPS3, RPS3A, RPS4X, RPS4Y1, RPS5, RPS6, RPS6KA1, RPS7, RPS8, RPS9, RPSA, RRAGC, RRBP1, RSAD2, RTCB, RTP4, RUBCN, S100A10, S100A12, S100A4, S100A6, S100A8, S100A9, SAMD4A, SAMD9, SAMD9L, SAMSN1, SASH1, SAT1, SCARB2, SCIMP, SCLT1, SCO2, SDC2, SDC4, SDF2L1, SDHC, SEC11C, SEC61B, SECTM1, SELENOH, SELENOO, SELENOT, SEMA4A, SEMA6B, SEPHS2, SEPTIN9, SERF2, SERP1, SERPINA1, SERPINB1, SERPINB9, SERPING1, SET, SETX, SF3B5, SGK1, SH3BGRL3, SH3BP5, SH3GLB1, SHFL, SIDT2, SIGLEC1, SIGLEC10, SIGLEC14, SIGLEC7, SIRPA, SIVA1, SKAP2, SLAMF7, SLAMF8, SLC11A1, SLC12A6, SLC15A3, SLC15A4, SLC1A5, SLC20A1, SLC25A11, SLC25A24, SLC25A28, SLC25A3, SLC25A40, SLC25A5, SLC25A6, SLC27A3, SLC2A3, SLC31A2, SLC38A5, SLC3A2, SLC43A3, SLC4A7, SLC5A3, SLC7A11, SLFN12, SLFN12L, SLFN5, SMARCA5, SMCHD1, SMCO4, SMCR8, SMDT1, SMU1, SNAP23, SNF8, SNN, SNRPD2, SNRPD3, SNRPE, SNRPF, SNU13, SNX10, SNX2, SNX6, SOCS1, SOCS3, SORL1, SOS1, SP100, SP110, SP140, SP140L, SPATA13, SPATS2L, SPCS1, SPCS2, SPCS3, SPINT2, SPPL2A, SPTLC2, SQOR, SRC, SRGAP2, SRGAP2B, SRGAP2C, SRGN, SRSF4, SRSF9, SSB, SSBP1, SSR2, SSU72, ST13, ST3GAL1, ST3GAL5, ST8SIA4, STAT1, STAT2, STAT5A, STEAP4, STIMATE, STMP1, STOM, STX17, SUB1, SUCNR1, SUMO2, SYNGR2, TAGLN2, TALDO1, TANK, TAP1, TASL, TBL1XR1, TBXAS1, TCN2, TDRD7, TENT2, TENT4A, TENT5A, TFEC, TFRC, TGFBR1, TGFBR2, TGM1, TGOLN2, THEMIS2, TIFA, TIFAB, TIMM10, TKT, TLE5, TLK2, TLR2, TLR7, TMA7, TMBIM1, TMBIM4, TMED10, TMEM106A, TMEM123, TMEM126A, TMEM140, TMEM147, TMEM14B, TMEM14C, TMEM160, TMEM205, TMEM208, TMEM268, TMEM38B, TMEM50A, TMEM70, TNF, TNFAIP3, TNFAIP6, TNFRSF1B, TNFSF10, TNFSF13B, TNK2, TNKS2, TNPO1, TOMM20, TOMM22, TOMM6, TOP1, TOP2B, TOR1B, TPI1, TPM3, TPM4, TPT1, TRADD, TRAFD1, TRANK1, TRAPPC2L, TRAPPC5, TRIM14, TRIM21, TRIM22, TRIM25, TRIM26, TRIM34, TRIM38, TRIM5, TRIM56, TRPC4AP, TSLIG1, TSPO, TTC3, TUBA4A, TUBB2A, TUFM, TWF2, TXN, TXNDC17, TXNIP, TXNL4A, TYMP, TYROBP, UBA52, UBA7, UBE2F, UBE2L6, UBE2S, UBE2Z, UBXN4, UCP2, UFC1, UNC93B1, UPP1, UQCR10, UQCR11, UQCRB, UQCRH, UQCRQ, USF2, USP15, USP18, USP25, UTRN, UVRAG, UXT, VAMP8, VAPA, VASP, VCAN, VDAC2, VIM, VPS13C, VPS28, VRK2, WASHC4, WDFY1, WIPF1, WSB1, XAF1, XPO6, XRN1, YBX1, YEATS2, YPEL3, YWHAH, ZBED1, ZBED11, ZBP1, ZC3HAV1, ZCCHC2, ZEB2, ZFP36, ZFYVE16, ZMIZ1, ZNF106, ZNF618, ZNFX1, ZNG1A, ZNG1B, ZNG1E, ZNRF2

Column: mmc7.xlsx-DEGs_-_IFN_stim_vs_unstim-DEG_-_24h_vs_0h_-_in_Monocytes_and_DCs
Genes (1354): AAMP, ABCC3, ABCD1, ABCE1, ABHD12, ABHD2, ABI1, ACOD1, ACOT9, ACOX1, ACP2, ACP5, ACSL1, ACTB, ACTG1, ACTN1, ACTR2, ACTR3, ADA, ADA2, ADAM10, ADAM17, ADAM19, ADAMDEC1, ADAP2, ADAR, ADCY7, ADGRE2, ADK, ADM, ADORA2A, ADPGK, ADPRS, AFF1, AGRN, AHCYL1, AHNAK, AIDA, AIF1, AIFM2, AIM2, AK2, AKAP13, AKAP9, AKR1A1, AKT1S1, ALDH2, ALKBH7, ALOX5AP, ANAPC11, ANKFY1, ANKRD1, ANTKMT, ANTXR2, ANXA11, ANXA4, AOAH, AP1S2, AP2S1, AP5B1, APBB1IP, APEX1, APLP2, APOBEC3A, APOBEC3B, APOBEC3G, APOL1, APOL2, APOL3, APOL4, APOL6, APP, APRT, ARHGAP18, ARHGAP25, ARHGAP27, ARHGDIB, ARHGEF11, ARHGEF3, ARID4B, ARID5A, ARID5B, ARL5B, ARL6IP4, ARL6IP5, ARL8A, ARL8B, ARNT2, ARPC2, ARPC3, ASAP1, ATF3, ATF5, ATOX1, ATP10A, ATP13A3, ATP1A1, ATP1B3, ATP5F1A, ATP5F1B, ATP5F1D, ATP5F1E, ATP5IF1, ATP5MC1, ATP5MC2, ATP5MC3, ATP5ME, ATP5MF, ATP5MG, ATP5MJ, ATP5MK, ATP5PB, ATP5PD, ATP5PF, ATP5PO, ATP6AP2, ATP6V0A1, ATP6V0B, ATP6V1A, ATP6V1B2, ATP6V1H, ATRAID, ATXN1, ATXN7L1, AXL, AZI2, B3GNT2, B4GALT1, B4GALT5, BAG1, BANF1, BASP1, BAZ1A, BBX, BCAP31, BCL2, BCL2L13, BHLHE40, BHLHE41, BIRC3, BLTP1, BLVRA, BLZF1, BMPR2, BRCA2, BRD2, BRK1, BST1, BST2, BTF3, BTG1, BTG2, BTG3, C12orf57, C17orf67, C19orf53, C1GALT1, C1QBP, C1orf162, C1orf54, C3AR1, C6orf62, C9orf72, CA2, CAB39, CACNA1A, CACYBP, CALHM6, CALM1, CALM2, CALU, CAMK1, CANX, CAPZB, CARD16, CASP1, CASP10, CASP3, CAST, CBR1, CCL1, CCL18, CCL19, CCL2, CCL22, CCL23, CCL24, CCL3, CCL3L1, CCL4, CCL4L2, CCL5, CCL7, CCL8, CCND2, CCNI, CCR1, CCR2, CCR5, CCR7, CCRL2, CCT5, CCT6A, CD14, CD163, CD164, CD1E, CD209, CD274, CD2AP, CD300LF, CD302, CD33, CD36, CD38, CD44, CD48, CD52, CD53, CD63, CD68, CD74, CD80, CD83, CD9, CDA, CDC37, CDC42EP2, CDKN1A, CDKN1C, CDS2, CEBPA, CEMIP, CES1, CFB, CFL1, CFLAR, CGAS, CHCHD10, CHCHD2, CHI3L1, CHMP2A, CHMP5, CHST12, CHST2, CIB1, CIITA, CIRSR, CKAP4, CKB, CKLF, CLEC10A, CLEC4A, CLEC4E, CLEC5A, CLEC7A, CLIC1, CLTB, CLTC, CMKLR1, CMPK2, CMTR1, CNP, CNPY2, COLGALT1, COMMD3, COMMD6, COPS9, CORO1A, COTL1, COX4I1, COX5B, COX6A1, COX6B1, COX6C, COX7A2, COX7A2L, COX7B, COX7C, COX8A, COXFA4, CPD, CPEB2, CPM, CPVL, CREBRF, CREG1, CREM, CSF1, CSF1R, CSRNP1, CSTA, CSTB, CTDNEP1, CTNNBL1, CTSA, CTSB, CTSC, CTSD, CTSH, CTSL, CTSZ, CUL1, CXCL10, CXCL11, CXCL16, CXCL5, CYB561A3, CYBA, CYBB, CYC1, CYCS, CYFIP1, CYP1B1, CYRIA, CYSTM1, CYTH1, CYTH4, DAB2, DAD1, DAPK1, DCK, DCP1A, DDB2, DDIT3, DDX21, DDX3X, DDX46, DDX60, DDX60L, DENND1B, DHRS4, DHRS4L2, DHX58, DIAPH1, DIP2B, DMXL1, DMXL2, DNAAF1, DNAJA1, DNAJB6, DNAJC10, DNAJC3, DNAJC8, DNMT1, DNPH1, DOCK2, DOCK5, DOCK8, DOP1A, DPYD, DRAM1, DRAP1, DSE, DSTN, DTX3L, DUSP1, DUSP2, DUSP23, DUSP5, DUSP6, DUT, DYNLT1, ECHDC1, EDN1, EEF1A1, EEF1B2, EEF1D, EEF1G, EEF2, EHD1, EHD4, EIF2AK2, EIF2S3, EIF3A, EIF3E, EIF3F, EIF3I, EIF3K, EIF3L, EIF4B, EIF4EBP1, EIF4G3, EIF5, ELF1, ELOB, EML4, EMP1, EMP3, ENO1, ENPP2, ENTPD1, EPHB2, EPRS1, EPSTI1, ETHE1, ETS2, ETV7, EVA1B, EVI2A, EVI2B, EZR, F3, FAM107B, FAM120A, FAM162A, FAM177A1, FAM8A1, FAR1, FAS, FAU, FBP1, FBXL5, FBXO6, FBXO7, FCER2, FCGR1A, FCGR2A, FCGR2B, FCGR3A, FCGRT, FCN1, FFAR2, FGD2, FIS1, FKBP1A, FLNA, FLT1, FMR1, FNDC3B, FNIP2, FOS, FOXN3, FPR1, FPR2, FPR3, FTH1, FUOM, FUT4, FXYD5, FXYD6, G0S2, G6PD, GABARAP, GADD45B, GADD45GIP1, GALNT1, GAPDH, GAPT, GBP1, GBP3, GBP4, GCH1, GGCT, GHITM, GIMAP4, GIMAP8, GJB2, GK, GLIPR1, GLRX, GLUL, GMFG, GMPR, GNA13, GNB4, GNG10, GOLGA4, GOLIM4, GPAT3, GPBP1, GPCPD1, GPD2, GPI, GPR155, GPR68, GPRIN3, GRAMD1A, GRB2, GRINA, GRN, GSN, GTF2A2, GTF2B, GTF2I, GTF3A, GTPBP1, GTPBP2, GUK1, GZMA, H1-0, H1-10, H2AC6, H2AZ1, H2AZ2, H3-3A, H3-3B, HACD4, HADHA, HBP1, HCST, HELB, HELZ2, HERC5, HERC6, HERPUD1, HERPUD2, HES4, HESX1, HIGD2A, HINT1, HIP1, HIPK2, HK2, HLA-A, HLA-B, HLA-C, HLA-DMA, HLA-DMB, HLA-DPA1, HLA-DPB1, HLA-DQA1, HLA-DQB1, HLA-DRA, HLA-DRB1, HLA-DRB5, HLA-E, HLA-F, HMG20B, HMGB1, HMOX1, HNRNPA1, HNRNPA3, HNRNPM, HOOK3, HPSE, HSD17B10, HSH2D, HSP90B1, HSPA1A, HSPA1B, HSPA9, HSPB1, HSPD1, HSPE1, IDO1, IDO2, IER2, IER5, IFI16, IFI27, IFI27L2, IFI30, IFI35, IFI44, IFI44L, IFI6, IFIH1, IFIT1, IFIT2, IFIT3, IFIT5, IFITM1, IFITM2, IFITM3, IFNGR1, IGSF6, IKBKE, IL10RA, IL10RB, IL15RA, IL17RA, IL1A, IL1B, IL1RN, IL27, IL2RA, IL2RG, IL32, IL3RA, IL4I1, INHBA, INSIG1, IQGAP2, IRAK3, IRF1, IRF2, IRF2BP2, IRF7, IRF9, ISG15, ISG20, ITGAM, ITGAX, ITGB1, ITGB2, ITGB8, ITM2B, ITPR2, JADE2, JAK2, JAML, JMJD1C, JTB, JUNB, JUP, KCNN4, KDM6A, KIAA0040, KLF6, KLHDC7B, KLRB1, KPNB1, KRT10, KYNU, LACC1, LAG3, LAGE3, LAIR1, LAMP1, LAMP2, LAMP3, LAMTOR1, LAMTOR2, LAMTOR4, LARS1, LAT2, LCP1, LCP2, LDLR, LGALS2, LGALS3, LGALS3BP, LGALS9, LGMN, LHFPL2, LILRA2, LILRA5, LILRB1, LILRB2, LILRB4, LIMK1, LIMS1, LMAN1, LMNB1, LPAR6, LPGAT1, LPP, LRP1, LRPPRC, LRRC25, LRRC8C, LRRK2, LSM4, LSM5, LSM6, LSM7, LSP1, LSS, LST1, LTA4H, LTB, LY6E, LY96, LYN, LYPLA1, LYZ, MACF1, MACROH2A1, MAFB, MAML2, MAN2B1, MAP3K2, MAP3K20, MARCKS, MASTL, MBP, MCEMP1, MCL1, MCOLN2, MCRIP2, MDFIC, MDH1, MDH2, MDK, MDM2, MED13, MEF2A, MEFV, METTL26, METTL9, MGAT1, MGLL, MIA3, MICOS10, MICOS13, MIER1, MIF, MKRN1, MLEC, MLKL, MMP14, MMP9, MNDA, MORC3, MOV10, MRC1, MRPL11, MRPL21, MRPL34, MRPL4, MRPL41, MRPL51, MRPL52, MRPS15, MRPS34, MRPS7, MS4A7, MSR1, MT-ATP6, MT-CO3, MT-CYB, MT-ND2, MT-ND4, MT-ND4L, MT-ND5, MT1E, MT1M, MT2A, MTDH, MX1, MX2, MXD1, MYD88, MYH9, MYL12A, MYL6, MYO1G, MYOF, MZT2B, N4BP1, NAA20, NAA38, NACA, NADK, NAGK, NAMPT, NAP1L1, NAPA, NARS1, NBN, NBPF19, NCF1, NCF2, NCOA2, NCOA7, NDRG2, NDUFA1, NDUFA11, NDUFA13, NDUFA2, NDUFA3, NDUFA6, NDUFA7, NDUFAB1, NDUFAF8, NDUFB1, NDUFB10, NDUFB11, NDUFB2, NDUFB5, NDUFB6, NDUFB7, NDUFB8, NDUFB9, NDUFC1, NDUFS1, NDUFS3, NDUFS5, NDUFS6, NDUFS7, NDUFS8, NECTIN2, NEURL3, NEXN, NFE2L2, NFE2L3, NFKB1, NFKBIA, NHLRC3, NHP2, NIBAN1, NIN, NINJ1, NME1, NME2, NMI, NOP10, NPC2, NPL, NPM1, NR1H3, NR4A3, NRP1, NRP2, NSA2, NT5C3A, NUB1, NUCLEOLIN, NUP62, NUPR1, OAS1, OAS2, OAS3, OASL, OAZ1, OAZ2, OCIAD1, ODF2L, OGFR, OGFRL1, OLIG2, OPTN, OSBPL1A, OSTC, P2RX4, P2RX7, P2RY13, PA2G4, PABPC1, PAK1, PALM2AKAP2, PAPOLA, PAPSS1, PARK7, PARP10, PARP11, PARP12, PARP14, PARP8, PARP9, PATL1, PCGF5, PDE4B, PDE4DIP, PDE7A, PDGFRL, PDLIM7, PEAK1, PELI1, PET100, PFDN5, PFKFB3, PFN1, PGAP1, PGK1, PGLS, PHACTR4, PHB1, PHB2, PHF11, PHPT1, PI4K2B, PIK3AP1, PIK3R5, PILRA, PIM1, PIM3, PKM, PKN2, PLA2G7, PLAAT4, PLAC8, PLAUR, PLBD1, PLEKHM2, PLEKHO2, PLSCR1, PLXDC2, PML, PNPT1, PNRC1, PNRC2, POLD4, POLDIP3, POLE4, POLR2J, POLR2L, POU2F2, PPIA, PPIP5K2, PPM1K, PPM1N, PPP1R14B, PPP1R15A, PPP1R18, PPP2R2A, PPP2R5C, PPP3CA, PPT1, PRCP, PRDX1, PRDX2, PRDX3, PRDX5, PRELID1, PRKAG2, PRKAR1A, PRKDC, PRLR, PRPF8, PRR13, PSMA2, PSMA4, PSMB3, PSMB4, PSME2, PTGER2, PTGER4, PTGIR, PTK2B, PTMA, PTPMT1, PTPN6, PTPRC, PXK, PYCARD, PYGL, QKI, QPCT, QSOX1, RAB11FIP1, RAB31, RAB8A, RAB8B, RABGAP1L, RAC2, RACK1, RANBP1, RANBP2, RAPGEF2, RASAL2, RASGEF1B, RASGRP3, RASSF2, RBBP6, RBCK1, RBM3, RBM43, RBM47, RBMS1, RBPJ, RCBTB2, RDX, RELA, REX1BD, RGCC, RGL1, RGS10, RHOQ, RHOU, RICTOR, RIGI, RIN2, RIPK1, RIPK2, RNF114, RNF144B, RNF19B, RNF213, RPL10, RPL10A, RPL11, RPL12, RPL13, RPL13A, RPL14, RPL15, RPL17, RPL18, RPL18A, RPL19, RPL21, RPL22, RPL23, RPL23A, RPL24, RPL26, RPL27, RPL27A, RPL28, RPL29, RPL3, RPL30, RPL31, RPL32, RPL34, RPL35, RPL35A, RPL36, RPL36A, RPL37, RPL37A, RPL38, RPL39, RPL4, RPL41, RPL5, RPL6, RPL7, RPL7A, RPL8, RPL9, RPLP0, RPLP1, RPLP2, RPN2, RPS10, RPS11, RPS12, RPS13, RPS14, RPS15, RPS15A, RPS16, RPS17, RPS18, RPS19, RPS2, RPS21, RPS23, RPS24, RPS25, RPS26, RPS27, RPS27A, RPS27L, RPS28, RPS29, RPS3, RPS3A, RPS4X, RPS4Y1, RPS5, RPS6, RPS6KA1, RPS6KA3, RPS7, RPS8, RPS9, RPSA, RRAGC, RRBP1, RSAD2, RTCB, RTN1, RTP4, RUBCN, S100A10, S100A12, S100A4, S100A6, S100A8, S100A9, SAMD4A, SAMD9, SAMD9L, SAMSN1, SAT1, SCARB2, SCLT1, SCO2, SDC2, SDF2L1, SDHC, SEC11C, SEC22B, SEC61B, SECTM1, SEL1L, SELENOH, SELENOO, SELL, SEMA4A, SEMA4D, SEMA6B, SEPHS2, SEPTIN9, SERBP1, SERF2, SERINC5, SERPINA1, SERPINB1, SERPINB9, SERPING1, SET, SETX, SF3B5, SGK1, SGTB, SH3BGRL, SH3BGRL3, SH3BP5, SH3GLB1, SHFL, SIDT2, SIGLEC1, SIGLEC10, SIGLEC14, SIRPA, SKAP2, SLAMF7, SLAMF8, SLC11A1, SLC11A2, SLC12A6, SLC15A3, SLC15A4, SLC1A5, SLC20A1, SLC25A28, SLC25A3, SLC25A40, SLC25A5, SLC25A6, SLC2A3, SLC31A2, SLC38A5, SLC4A7, SLC7A11, SLFN12, SLFN5, SMCHD1, SMCO4, SMCR8, SMDT1, SMIM30, SNAP23, SNF8, SNN, SNRPD2, SNRPE, SNRPF, SNX10, SNX11, SNX2, SNX6, SOCS3, SOD2, SORL1, SORT1, SP100, SP110, SP140, SPART, SPATS2L, SPCS1, SPG21, SPHK1, SPINT2, SPP1, SPPL2A, SPRED1, SPTLC2, SQOR, SRC, SRGAP2, SRGAP2B, SRGAP2C, SRGN, SRP72, SRSF1, SRSF3, SRSF4, SRSF9, SSB, SSBP1, SSBP4, SSTR2, ST13, ST3GAL1, ST3GAL5, ST8SIA4, STAT2, STAT5A, STEAP4, STIMATE, STMP1, STX11, STX17, SUB1, SUCNR1, SYNGR2, TAGLN2, TANK, TAP1, TASL, TBL1XR1, TBXAS1, TCN2, TDP2, TDRD7, TENT2, TENT4A, TENT5A, TFEC, TFRC, TGFB1, TGFBI, TGFBR1, TGFBR2, TGM1, TGOLN2, THEMIS2, TIFA, TIFAB, TIMM10, TIMM13, TIMP1, TLE4, TLE5, TLK2, TLR2, TMA7, TMBIM1, TMBIM4, TMED10, TMEM106A, TMEM109, TMEM123, TMEM126A, TMEM140, TMEM147, TMEM14B, TMEM14C, TMEM160, TMEM205, TMEM208, TMEM256, TMEM258, TMEM268, TMEM38B, TMEM50A, TMSB10, TMSB4X, TNFAIP2, TNFAIP3, TNFAIP6, TNFAIP8, TNFSF10, TNFSF13B, TNK2, TOMM22, TOMM6, TOMM7, TOP1, TOP2B, TOR1B, TPI1, TPP1, TPT1, TRADD, TRAF1, TRAFD1, TRANK1, TRAPPC2L, TRAPPC5, TRIM14, TRIM21, TRIM22, TRIM25, TRIM26, TRIM38, TRIM5, TRIM56, TRPC4AP, TSC22D1, TSPO, TTC3, TUBA1C, TUBB2A, TUFM, TWF2, TXN, TXNDC17, TXNL4A, UBA52, UBC, UBE2F, UBE2L6, UBE2S, UBE2Z, UBL5, UCP2, UFC1, UNC93B1, UPP1, UQCR10, UQCR11, UQCRB, UQCRH, UQCRQ, USF2, USP15, USP18, USP25, UTRN, UVRAG, UXT, VAMP8, VASH1, VASP, VDAC1, VDAC2, VIM, VPS25, VPS28, VRK2, VSIR, WASHC4, WDFY1, WIPF1, WNT5A, WSB1, WTAP, XAF1, XBP1, XRCC5, XRN1, YBX1, YBX3, YEATS2, YWHAG, ZBED1, ZBED11, ZBP1, ZC3H12C, ZC3HAV1, ZCCHC2, ZEB2, ZFP36, ZFP36L2, ZMIZ1, ZMIZ2, ZNF106, ZNF267, ZNF277, ZNF618, ZNFX1, ZNG1A, ZNG1B, ZNHIT1, ZNRF2, ZYX
